Gene lists read by software from the paper's tables and supplementary files (Rummagene). Names were converted to human gene symbols, whatever the organism studied; row order is not kept.

Genes (107): ABCB5, ADTRP, ASTN2, ATRX, B4GALNT3, B4GALT7, BANK1, CA12, CCDC78, CCDC9B, CCN6, CCNL1, CDHR1, CDS1, CELF2, CELSR1, CHGB, CHRDL1, CHTOP, COL10A1, COPS3, COPS5, CRB1, CRELD2, CWF19L2, DAGLB, DAPK1, DST, DZANK1, ENAH, ERCC4, FERMT1, FMO5, FYN, GNL2, GRB14, GRID2, GUSB, HGD, HSP90AA1, IK, KCTD9, KLHDC1, KRTAP19-4, L3MBTL1, L3MBTL4, LCN8, LEMD3, LMTK2, LRRC27, MAP4, MCM2, MICAL3, MINDY1, NEK1, NUGGC, OCM, OR1J2, OR1J4, PARD6B, PDE8B, PEX11B, POLR3H, PPARA, PPARGC1B, PPCS, PRKD3, R3HDM1, RAB11FIP1, RAB3B, RBM19, RBP5, REDIC1, RRP9, RSF1, RTBDN, SDCCAG8, SEC14L5, SHISAL2B, SIM2, SLC28A2, SLC39A9, SLC46A1, SLFN13, SMOC1, SPECC1, STAC2, SYNE1, SYT15, TAOK1, TBCB, TCHP, THRB, TMCO1, TMEM229B, TPM4, TSC22D1, TTBK2, TXNL1, UCKL1, UPK1B, UTP14C, YY1, ZBTB43, ZFR2, ZNF469, ZNF84
Column: 12943_2022_1494_MOESM11_ESM.xlsx-Chimeras_Detection__Raw_Data-Gene2_ID
Caption: To investigate endogenous miR-**1**  Additional file 11 Supplementary Data 1. MiR-10b chimeras identified by CLEAR-CLIP. Related to STAR Methods. The table lists two most probable chimeric arms for each chimeric read along with their alignment and sequence information. Interacting chimeric regions were annotated with Transcript_ID, Gene_ID, Symbol, and RNA class. Exact genomic alignment positions are indicated for each chimeric arm. For identification of basepairing, IntaRNA software was used (Mann et al., 2017) and results are presented in the last two columns. More details are described in the Methods

Genes (108): ABCB5, ADTRP, ASTN2, ATRX, B4GALNT3, B4GALT7, BANK1, CA12, CCDC78, CCDC9B, CCN6, CCNL1, CDHR1, CDS1, CELF2, CELSR1, CHGB, CHRDL1, CHTOP, COL10A1, COPS3, COPS5, CRB1, CRELD2, CWF19L2, DAGLB, DAPK1, DST, DZANK1, ENAH, ERCC4, FERMT1, FMO5, FYN, GNL2, GRB14, GRID2, GUSB, HGD, HSP90AA1, IK, KCTD9, KLHDC1, KRTAP19-4, L3MBTL1, L3MBTL4, LCN8, LEMD3, LMTK2, LRRC27, MAP4, MCM2, MICAL3, MINDY1, NEK1, NUGGC, OCM, OR1J2, OR1J4, PARD6B, PDE8B, PEX11B, POLR3H, PPARA, PPARGC1B, PPCS, PRKD3, R3HDM1, RAB11FIP1, RAB3B, RBM19, RBP5, REDIC1, RRP9, RSF1, RTBDN, SDCCAG8, SEC14L5, SHISAL2B, SIM2, SLC28A2, SLC39A9, SLC46A1, SLFN13, SMOC1, SPECC1, SSTR3, STAC2, SYNE1, SYT15, TAOK1, TBCB, TCHP, THRB, TMCO1, TMEM229B, TPM4, TSC22D1, TTBK2, TXNL1, UCKL1, UPK1B, UTP14C, YY1, ZBTB43, ZFR2, ZNF469, ZNF84
Column: 12943_2022_1494_MOESM11_ESM.xlsx-Chimeras_Detection__Raw_Data-Symbol_2

Genes (106): ABCB5, ADTRP, ASTN2, ATRX, B4GALNT3, B4GALT7, BANK1, CA12, CCDC78, CCDC9B, CCN6, CCNL1, CDHR1, CDS1, CELF2, CELSR1, CHGB, CHRDL1, CHTOP, COL10A1, COPS3, COPS5, CRB1, CRELD2, CWF19L2, DAGLB, DAPK1, DST, DZANK1, ENAH, ERCC4, FERMT1, FMO5, FYN, GNL2, GRB14, GRID2, GUSB, HGD, HSP90AA1, IK, KCTD9, KLHDC1, KRTAP19-4, L3MBTL1, L3MBTL4, LCN8, LEMD3, LMTK2, LRRC27, MAP4, MCM2, MICAL3, MINDY1, NEK1, NUGGC, OCM, OR1J2, OR1J4, PARD6B, PDE8B, PEX11B, POLR3H, PPARA, PPARGC1B, PPCS, R3HDM1, RAB11FIP1, RAB3B, RBM19, RBP5, REDIC1, RRP9, RSF1, RTBDN, SDCCAG8, SEC14L5, SHISAL2B, SIM2, SLC28A2, SLC39A9, SLC46A1, SLFN13, SMOC1, SPECC1, STAC2, SYNE1, SYT15, TAOK1, TBCB, TCHP, THRB, TMCO1, TMEM229B, TPM4, TSC22D1, TTBK2, TXNL1, UCKL1, UPK1B, UTP14C, YY1, ZBTB43, ZFR2, ZNF469, ZNF84
Column: 12943_2022_1494_MOESM12_ESM.xlsx-Targets_Predicted_Validated-miR-10B_Targets_Coding_Genes
Caption: the extensive base-pairing with miR-10b (Fig. 1c and Supplementary Fig. 1 and Supplementary Table **2**)  Additional file 12 Supplementary Data 2. Analysis of putative miR-10b binding sites in mRNA (5′ UTR, CDS, and 3′ UTR) and ncRNA targets identified by CLEAR-CLIP, using the indicated prediction algorithms. P- predicted; V-validated

Genes (107): ABCB5, ADTRP, ASTN2, ATRX, B4GALNT3, B4GALT7, BANK1, CA12, CCDC78, CCDC9B, CCN6, CCNL1, CDHR1, CDS1, CELF2, CELSR1, CHGB, CHRDL1, CHTOP, COL10A1, COPS3, COPS5, CRB1, CRELD2, CWF19L2, DAGLB, DAPK1, DST, DZANK1, ENAH, ERCC4, FERMT1, FMO5, FYN, GNL2, GRB14, GRID2, GUSB, HGD, HSP90AA1, IK, KCTD9, KLHDC1, KRTAP19-4, L3MBTL1, L3MBTL4, LCN8, LEMD3, LMTK2, LRRC27, MAP4, MCM2, MICAL3, MINDY1, NEK1, NUGGC, OCM, OR1J2, OR1J4, PARD6B, PDE8B, PEX11B, POLR3H, PPARA, PPARGC1B, PPCS, R3HDM1, RAB11FIP1, RAB3B, RBM19, RBP5, REDIC1, RRP9, RSF1, RTBDN, SDCCAG8, SEC14L5, SHISAL2B, SIM2, SLC28A2, SLC39A9, SLC46A1, SLFN13, SMOC1, SPECC1, SSTR3, STAC2, SYNE1, SYT15, TAOK1, TBCB, TCHP, THRB, TMCO1, TMEM229B, TPM4, TSC22D1, TTBK2, TXNL1, UCKL1, UPK1B, UTP14C, YY1, ZBTB43, ZFR2, ZNF469, ZNF84
Column: 12943_2022_1494_MOESM12_ESM.xlsx-Targets_Predicted_Validated-Unnamed_1

Paper: PMC8760648
